Paper: PMC12173313
Source: Rummagene, which extracts columns of genes from supplementary tables. Genes are given as human symbols even where the study used another organism, and not in the table's order.

Column: medi-104-e42681-s001.pdf-4-Unnamed_0
Genes (11): MPG NEGR1 NUDT5 PARK7 PGP PI3 PIGR PKP2 PROS1 PSMB4 PTK7

Column: medi-104-e42681-s001.pdf-10-APO
Genes (6): CA3 CD1D CD4 CFH CRYGC LYST

Column: medi-104-e42681-s001.pdf-11-Unnamed_0
Genes (5): CSF2 DEF6 ESAM F10 RB1

Column: medi-104-e42681-s001.pdf-20-C1
Genes (7): AOPEP C3 CBR1 CD1A CFH CYRIB KRIT1

Column: medi-104-e42681-s001.pdf-26-3
Genes (6): LPO MCEE MDK MET MIA TNFSF10

Column: medi-104-e42681-s001.pdf-28-N3
Genes (7): ALDH7A1 KRT3 MAB21L3 NTM NTSR1 OMD PDC

Column: medi-104-e42681-s001.pdf-174-CDKN1B_IL1RAP
Genes (5): APOBEC3G CDKN1B MPG PI3 SNCA

Column: medi-104-e42681-s001.pdf-180-Unnamed_2
Genes (5): CDKN1B GSTM3 MPG PGP PI3

Column: medi-104-e42681-s001.pdf-189-Unnamed_1
Genes (5): CD14 FH IDI1 PGP TAGLN

Column: medi-104-e42681-s001.pdf-190-CDKN1B
Genes (8): CD14 CDKN1B HEXIM1 HSP90B1 ISG15 PARK7 PKP2 SULT1A3

Column: medi-104-e42681-s001.pdf-195-PGP
Genes (6): ASPH CD14 HEXIM1 HSP90B1 PGP PROS1

Column: medi-104-e42681-s001.pdf-197-SERPING1
Genes (6): ANG CD14 CDKN1B IDI1 TAGLN UROD

Column: medi-104-e42681-s001.pdf-201-FH
Genes (8): ANG ASPH HEXIM1 IDI1 PI3 PROS1 SNCA SULT1A3

Column: medi-104-e42681-s001.pdf-202-CD14
Genes (7): ANG CA3 GSTM3 HEXIM1 PGP PI3 TLR1

Column: medi-104-e42681-s001.pdf-205-SNCA
Genes (6): ANG CDKN1B FH GC HEXIM1 IDI1

Column: medi-104-e42681-s001.pdf-224-Unnamed_2
Genes (6): ACP1 CRYZ F5 IL33R MAN1A2 MCL1

Column: medi-104-e42681-s001.pdf-232-MAN1A2
Genes (5): ACP1 IGSF8 LMAN2L MAN1A2 MCL1

Column: medi-104-e42681-s001.pdf-240-ADH1B
Genes (5): ALDH2 ANXA2 APOBEC3G TIMP2 VEGFA

Column: medi-104-e42681-s001.pdf-267-VEGFA
Genes (6): HPCAL1 MANBA PCDH9 PDLIM4 TNFAIP6 VEGFA
